Paper: PMC12187658
Source: Rummagene, which extracts columns of genes from supplementary tables. Genes are given as human symbols even where the study used another organism, and not in the table's order.

Column: DataSheet1.xlsx-PLWH_with_COVID-19_vs_PLWH-Supplementary_table_5_The_fold_change_in_PLWH_with_COVID-19_vs_PLWH
Genes (1805): HLA-E, ALCAM, C4B, MYH7, ACLY, SRSF2, NCSTN, GBP1, G3BP2, CPB2, UXS1, SCYL2, HSP90AB1, IGFBP3, AMPD2, RUVBL1, EIF4G1, TGM6, AKR1A1, TXN, MON1B, ACTR2, GP1BA, ASS1, GPX1, TNIK, CRIP1, LDHB, SYTL4, FBLN1, TIMP1, ARHGAP6, APOA5, PCOLCE, STIM1, WDR1, APOM, RDH11, APOA2, PSMC3, PLCB2, ILK, STK24, PEBP4, APP, STAG1, LSM3, PRDX6, FLOT1, GNG11, RPL13, GANAB, KIAA0825, SERPINA7, KRT80, RPS6KA3, PDIA6, JPT2, GLIPR2, TST, HSPA12A, CCL21, SLC4A1, UBR4, GSPT1, DPYSL2, NFKB1, KRAS, EIF5A, CDC42, EPHX2, IGF1, STOM, LUM, SERPINA1, RARRES2, BLMH, KALRN, CASS4, RPS27A, PAK4, RGPD8, TMA7, HP, HSPA13, RABL6, ARF1, AOC3, NAA15, PDIA4, HSPA9, PTBP1, ST3GAL6, SFN, LYPLA2, DSP, BLTP3A, NUMB, LIMA1, CAPN2, HLA-A, COL4A1, ESYT2, USP47, DPYD, TGFB1I1, CD59, C2, SUMO4, YWHAH, EEF1G, TTC21B, ELN, ETFA, WDR44, CCT5, PKHD1L1, LRBA, WAS, KRT10, ECM2, KRT17, SDC1, PIBF1, INPP5D, CAPN1, CAT, CCDC126, AP2B1, ISOC1, EIF5, ERAP1, APOA1, TNC, ESD, SND1, CAST, SAA4, AKR1B1, INF2, XPNPEP3, HNRNPU, SRI, ARRB1, GP6, MSRA, GFUS, HABP2, RBP4, MAPKAPK3, CASP3, MEPE, HSPE1, CCDC9B, PPIB, UBASH3B, TWF2, ICAM1, DPP4, COPB1, ADIPOQ, RRAS, FKBP2, SELP, GOT1, IMMT, PROSER2, H1-5, NRGN, UBA1, TFIP11, ARHGDIB, DSG1, KSR1, ALDOA, MYCBP, PPIA, MAP4K2, HUWE1, SAR1A, NAPRT, GGH, C4A, CHMP1B, DBN1, NHEJ1, G3BP1, PSMA6, ARHGAP18, ANXA3, SRGN, FAT4, PSMC5, CLASP1, PPIC, UBE2I, GYG1, PPP2CB, FGL2, IST1, KIF2A, DSC3, CLU, F13B, VCAM1, RTCA, HEBP1, CTSL, ABCA1, DTD1, ADD1, LTA4H, AHCYL2, TMEM212, RBM22, MICAL3, PGK1, DDR1, WASL, MRC1, ACO1, CTSG, KRT9, ATP6V1G1, LBR, HBB, ARF4, MARCO, TPM4, ACTN4, PON1, ATP2A2, RTCB, SPARC, HK1, HNRNPK, SERPINE1, AHCY, PROZ, IGFBP2, PPME1, RTN4, NAP1L4, H2AC11, PON3, TPM3, IARS2, TDRP, CISD3, AP1S2, S100A9, MTDH, ZNF836, APOA4, COPG1, EIF2S2, LGALS3BP, GRHPR, VEGFD, CA2, PRKACA, EXOC5, VAT1, RAB1A, GPX3, FKBP1A, SLC27A2, DAZAP1, PRPS1, STMN1, ADSL, GMDS, ICOSLG, DMXL1, RAB18, FETUB, GLOD4, SEPTIN6, FGA, GIT1, CSK, CD14, DBNL, TIMP2, APOL3, ATP6AP1, NUCLEOLIN, RDX, COPS2, GDI1, SCYL1, DSTN, SEC24C, GSN, IDH1, EMILIN1, PDLIM1, ASPH, CCIN, PECAM1, EIF2AK2, ARPC4, CLTA, CHST11, VARS1, XPNPEP2, COPS4, LYPLA1, ASL, LASP1, PTPRC, AP1B1, CPSF6, PFKM, HNRNPA3, VBP1, F2, CNPY3, ICAM2, CARMIL1, TGFB1, HARS1, ALYREF, UNC13D, S100A11, LMAN1, FUCA1, PCYOX1, ARF5, H3-4, FAM234A, DARS1, FGFBP2, GBE1, HNRNPL, EPS15L1, PPA1, SRPRA, ARHGAP4, TMSB4X, NSFL1C, ACTB, HRNR, BAIAP3, NUDC, PRG4, SELENOP, DCD, BPGM, MARK2, CCNY, DNAJB11, UBE2N, BIN2, FGFR1, PIGR, PFN1, TGOLN2, NME2, SRSF3, PABPC1, SAA1, PRDX2, TUBA1C, SPTB, PAK2, NEXN, BOLA2, HEXB, SUB1, THBS4, ADGRG6, ARCN1, FLG2, PSMD11, SLMAP, SOWAHB, RECK, KHDRBS1, C3, SFTPD, CNP, KIAA0513, TBCB, HLA-B, SVEP1, HNRNPD, HNRNPA2B1, KRT2, DECR1, SPON1, CLTC, FRZB, GLRX, PEAK3, RALA, COPS8, RAB1B, TCN2, PGBD2, HNRNPA1, CALU, C1R, MARCKSL1, PLG, GCLM, THBS1, CRKL, LTBP2, LPP, INPP5F, SLAIN2, TAOK1, LYVE1, RNASE3, SYNCRIP, ARPC5, CAPZB, APCS, P4HB, SFRP4, ITGA5, TNXB, PPAT, SRSF6, PIP4K2B, PLEKHO2, CCDC9, GXYLT1, RAB7A, IQGAP1, PPM1A, DDX46, ST6GAL1, CHGA, VPS4B, CARHSP1, ACOT7, DNPEP, CHAD, B2M, DYNLL2, UBR2, SERBP1, HNRNPAB, FAM20C, DOK3, GRB2, OSBP, GNAI2, FBP1, ADH5, FBLN5, PSMD4, CAB39, MGLL, COL6A1, RPS4X, APOL1, RMND1, SLC25A5, CAPZA2, NME1, PROCR, HEG1, PTP4A1, MGP, WARS1, PRTN3, GSR, AGR3, HEATR5A, KRT5, CST6, PABPC4, PCDH18, NOTCH3, DNAJC9, MAVS, BDNF, MTHFD1, CARS1, SNX6, PAPLN, FABP5, VASP, HGS, F13A1, ATP6V1E1, STK26, ITGB3, A1BG, CSE1L, PLTP, PTPN11, TLN1, N4BP2, TSKU, ANGPTL3, DNAJA4, HPSE, KPNB1, LSM8, SBDS, ANTXR1, SERPIND1, ZNF169, GALNT2, DNM1L, LOC102724971, ASGR2, KRT37, FAM107B, KRT6B, ENTPD5, ATP6V1B2, CYFIP1, CSF1R, HSPH1, CFHR4, IGF2, RAB3GAP2, SERPINH1, CS, CTTN, COTL1, PTPRG, RAC1, B4GALT1, XPNPEP1, VIM, SHISA7, TFG, C6, EIF4B, PSMC1, CTSH, BLVRA, PPP1R3E, RHOA, HMGB1, ARL8B, ZNF207, TRIM33, APOBR, PDLIM7, RPL4, SNRPD2, GAPDH, TWF1, ADGRV1, BZW2, CCDC144A, DUSP3, PAFAH1B1, ADGRE5, HYOU1, CTBS, LRP1, IL18, MANF, TUBB4B, ANK1, PLXDC2, RAB8B, HSPA1A, EML3, EPB41, SOD3, LMAN2, ACTG2, PLEK, AARS1, LAMP2, BCAP31, CLINT1, SNCA, PTK2, HECTD4, ATIC, FH, ILF2, MACROH2A1, C1S, C3orf85, HPCAL1, SERPINE2, USP15, SERPINB1, SH3BGRL2, ANG, IDH2, DUSP23, ERP44, CD9, TPM1, HMGB2, GTPBP1, DTX3L, CFHR5, MAP2K4, UBE2O, PKN1, AGAP2, NNT, PCOLCE2, MYL1, USO1, KRT14, MOGS, AHSG, EIF3C, RBBP9, ZNF594, PTGES3, CLIC4, CTSA, PRSS1, PDAP1, KHSRP, ATP6V1C1, CELSR2, GNAQ, TAF15, PRKAR2B, RPLP1, RPS13, LRPAP1, PCSK9, NUDT3, MYOC, LRRC47, UGGT1, RPL10A, ACTR3, GPI, PGP, MCAM, DSC2, ESYT1, PTPN18, TFPI, ALDH1A1, CIDEB, HLF, GMPR, SCARF1, DNAJC1, LSM2, CUTA, PROS1, ARHGAP1, RAB8A, CORO1A, TUBB1, DLG3, FSD1, CP, ZBED1, RBM3, SACM1L, DSG3, PYM1, PSMF1, AMBP, PACS1, BSG, APOF, STC2, NPEPPS, ME1, PAFAH1B2, PDIA3, CDH6, LSM6, OPTN, FN3KRP, ATP5F1B, NHERF1, SLC3A2, F5, APOH, CFH, DCN, FDPS, PRDX4, HBD, FHL1, ATP5IF1, STAM2, SF3B2, CDV3, YWHAB, COG4, IRAG1, IMPA1, MFAP4, HNRNPC, BASP1, SAMD9L, DMKN, SCGB3A1, ACTBL2, OLFML3, SPINK5, PDCD10, CDH5, S100A4, PIP4K2A, PLXNB1, SARS1, RPL23A, ILF3, AP2M1, HSD17B4, CD109, TPI1, KRT1, FCGBP, EIF3J, AGFG1, ADK, CLIP2, TXNDC15, ADAMTS13, MMP19, LMNA, ENO1, S100A8, WNK1, H1-0, FSTL1, CANX, ADA2, ACAA1, FCN2, PCDH12, SERPINA10, CD47, ARR3, DAB2IP, MTAP, LYN, CDHR2, CLEC3B, SBSN, PPID, PPP1R14A, FAM114A2, VNN1, NTS, TAOK3, FABP6, KLC1, ALAD, VCAN, PFKP, PVR, MYH11, PSME1, KARS1, SRC, DBI, CCT4, CAMP, EIF4G3, PPP1CA, PDGFD, EWSR1, PGLYRP2, ATP6V1A, HSPA5, RHOG, LANCL1, OLFML2A, F7, CCDC6, ITIH1, CIRBP, TBC1D30, CCL18, LECT2, GSPT2, INHBB, LOC102723407, PLOD1, PARVB, SKAP2, TYMP, AFM, SRSF7, RPN1, ENO3, MYL4, RGS18, MYL9, CNDP1, STXBP2, ARFIP1, CAPNS1, SKP1, UBQLN1, EPN1, LTF, UQCRB, CCT3, NDUFC1, LPL, RAN, FCGR3A, IGFBP4, ABCE1, MMP9, HAGH, COLEC11, PLA1A, ASPN, OAF, NHLRC2, PIP, SMAP1, SPTA1, AKR7A2, GDI2, CHMP5, ICAM3, EEF1B2, SEMA3F, MST1, PRKCSH, IGFBP5, ACSL4, FUS, NOMO1, PLIN4, FCGRT, CTRB1, PRRC2A, NPM1, ITIH2, GOLGA3, FN1, LCAT, MSN, UBAC1, PTPRJ, DRG2, PRKCD, MXRA5, MMP2, CIMIP1, CUL2, SH3KBP1, SERPINA4, ETF1, CRISP3, COL6A2, RBCK1, PKP2, LAMB1, SAA2, HBG1, OSTF1, NPNT, PSMB1, CHST14, ITIH3, PTGDS, TTR, FLOT2, LSM4, SEPTIN3, MYL6, FUT8, DNAJA1, PDCD6, DCTN1, RSU1, PTPN6, MTM1, NSF, WDR37, CAPZA1, COPZ1, ACTR1A, AP2A1, CSTA, RHOC, PCBP2, GP1BB, MASP1, C9, UBE2V1, RASGRP2, CBLB, MMP14, CEP170, CRYZ, CLIC1, UBAP2L, CDAN1, MDH1, TEC, PTPRF, GNPTG, TMPO, EEF2, B4GALT5, TGDS, CHST9, SKIC2, H2BC12, MAP4, RNASE4, GDF15, EIF1AX, ARHGEF1, CDH23, PPP2R1A, TJP2, AHNAK, PPP1R21, PNP, CALM1, CTSW, RASA3, KRTDAP, SACK1D, CTSC, TCERG1, POSTN, KIAA0319L, FGG, PCMT1, FLNB, S100A12, CFD, DMTN, MAPK1, PACSIN2, ALB, LIMS1, DDX55, EIF4E, ABCA4, HSPD1, TALDO1, CFHR3, BANF1, ARHGEF6, PXDN, GSS, HRG, NIF3L1, ITIH4, F8, SAE1, OIT3, SPTLC2, IGFBP6, LAP3, BLVRB, CALR, TCN1, KRT78, NID2, XPO1, FCN3, CCT8, SH3BGRL3, IHH, ZFYVE26, USP14, PLIN1, ARHGAP45, SEPTIN5, ABLIM3, LSR, FCGR2A, PPFIA1, PODXL, SCP2, TBCA, MYLK, PPBP, RPL22, CCN2, RPLP2, CYB5R3, STX4, IL6ST, GLG1, CLSTN1, PCBP1, PTPRK, GNA13, AHSP, LXN, CHRDL2, ARG1, BST1, ORM1, NAMPT, RAP1B, CFP, PPM1B, C4BPA, LRRFIP1, RPS2, KRT13, MYCBP2, ALOX12, CSPG4, NIBAN1, UBE2M, MYCT1, CSRP1, CHMP4B, TUBA4B, MINPP1, ROCK1, CALD1, CHMP2A, EXTL2, HPX, FUCA2, EIF2S3, ATP1A1, ARV1, EZR, SH3BP1, CD84, GARS1, ACY1, PPP1R7, CD2AP, ARHGAP17, CAND1, GRK6, JUP, PLOD2, FLNA, API5, MYH10, ERFE, WIPF1, PDHA1, DNAJC8, ITGA2, FUBP1, ITLN1, CPN2, H2BC26, IFI16, C1RL, ANGPTL8, PCNP, HMGN2, LGALSL, PDE5A, STXBP3, F9, RAB27B, EIF2S1, LRRFIP2, ANXA5, OLFML1, ABHD16A, ARF6, SYCN, EIF2A, APOC2, ECPAS, VTA1, LCN2, TUFM, GP5, NAGK, TUBA8, FXR1, S100A6, PZP, PRKACB, HTATIP2, ACAT2, C1QC, ASAP1, COL18A1, SUGT1, CETP, CD44, RPL7A, CHAMP1, PICALM, CCL16, ACE, KBTBD11, USP19, CISD2, EEF1A1, BTF3, THRAP3, RAB5B, ITGAV, AFG3L2, CBL, ABCB9, BPI, UBASH3A, PHB1, DLGAP4, RPS6KC1, ASAH1, TBC1D10B, CCL5, SH3PXD2B, ATP5F1A, MTPN, CAP1, CFI, SPP1, ESAM, H2AC21, INHBE, CD99, SULT1A1, RAB6A, EHD1, PSMA7, PGM1, FLII, NRP1, PSTPIP2, AP3D1, SERPINA11, TIAM1, CD36, ATP6V1H, VTN, MINK1, HYI, PRELP, EIF5B, WBP2, APOD, TMPPE, CHI3L1, ZYX, LOX, RBM8A, PSMA4, CFHR1, CHMP6, CCT7, APOC1, DDX6, TRAP1, HGFAC, ARPC2, OXR1, ANGPTL6, RALB, PLA2G7, ANXA6, ECE1, NDUFA8, CKAP5, MOB1A, ALDOB, ITGB1, MPP1, TNIP1, UNC45A, QSOX1, KRT6A, SPECC1, C7, COL1A2, CHMP2B, CTRC, TF, RAB11B, EFEMP1, MYO15B, RRBP1, SEC22B, OXSR1, PRG2, AIMP1, LAMC1, SNX2, BTF3L4, ABCC2, AHNAK2, MNAT1, HMGXB4, NRP2, C1orf116, INPP4B, AK1, CD5L, JCHAIN, CEP135, ANXA11, CBR1, CFL1, GSTP1, MAPK14, CYRIB, PRCP, TSG101, ABI1, ITPR2, H1-10, SNED1, GC, ENO2, MYO18A, GLRX3, NEK7, CAPG, GAS2L1, SEMA3B, HSPA8, EXT1, KLKB1, SDF4, DAG1, PARD3, LDHA, CA3, CHL1, TARS1, FAT1, GCLC, IGLL5, PAIP1, ADCY10, PYGL, LRG1, TRIP10, QDPR, ATF6B, ACTN2, PCK2, CLEC11A, ITGAM, TRIM25, SEPTIN7, MARCKS, DSC1, DDX1, C18orf63, INTS10, BMP1, ACP5, NUCB1, STX7, MGAT2, GLO1, SNX9, PSME2, OMD, P3H1, SFPQ, GPD2, SCGB3A2, VCP, SYK, LCP2, MPST, MAPKAPK2, MAGED2, BPIFB1, MMRN1, HPR, MYH9, PCSK6, PRDX1, YWHAG, CHMP4A, ZBTB18, CBX3, SPARCL1, GTF2F2, PAM, COL4A2, PRIM1, MCTS1, RAB6B, C5, PRKAR1A, H1-4, TANGO2, TXNDC5, LOXL1, ATRN, TKT, ANXA7, EPRS1, AZU1, SNRPG, C1QTNF3, SERPINF1, MAPRE2, CLIP1, FAH, METAP2, ANXA4, MPO, FGB, ACTN1, PEPD, PGAM1, LRRC59, PRRC2C, NRDC, CDH2, FEN1, RANBP10, VAPA, SUCLG1, TUBB, IQGAP2, AGT, CUL5, HINT1, MGAT1, LGALS1, SEPTIN11, PLXNB2, MAN1C1, F11R, MESD, RAB10, FYB1, F10, MAP2K7, HSPB1, TUBG1, EDF1, CILP, STRAP, PRDX5, COL12A1, DLST, USP7, ITIH5, CNNM4, ARPC1B, RPIA, PRAP1, TPP2, EIF4A1, CKM, CDKL3, SLC39A10, MASP2, PA2G4, PYGB, APOE, MAT2B, NUTF2, STXBP5, ALPL, GOLM1, PTPN12, VEGFC, SEPTIN2, ACAP1, TGFBI, RAB14, CXCL14, AMY2A, TXNL1, FRMPD1, SRSF1, CHRDL1, KIF5B, SORD, RAC2, FERMT3, TPT1, DCTN4, LTBP1, RNASE2, C1QB, SEPTIN9, DBH, MAN1A1, APMAP, SFTPB, GSTO1, SNX12, DUSP12, RCC2, QARS1, CES1, CCS, HLA-C, ELANE, CDC5L, CTSD, ITGA1, SEPTIN4, GOT2, ITGB2, SPP2, BGN, DNAJC3, FKBP3, CPQ, LPA, EIF3B, MMP1, PEBP1, NOTUM, IGLL1, MMRN2, FCN1, YWHAQ, ADAMTSL2, PI3, MYL6B, USP9X, PSMD7, CTSF, MYO9B, MTMR12, FNBP1L, EMD, LIPG, NACA, AP3M1, ALDH16A1, NAGLU, LBP, DMRT2, TSLIG3A, STAU1, RALGAPB, CNN2, MACF1, HNRNPDL, H4C1, TKFC, LCP1, HEXA, A2M, ANTXR2, VSIG4, PSMD2, CHMP1A, HBG2, SEC31A, APRT, ANPEP, CDH11, CPN1, CTSZ, BECN1, DDT, PACS2, PDIA5, CDC37, PTPN23, GMFG, CZIB, HSP90AA1, DIAPH1, SPIDR, MAN2A1, RPL24, PRRC1, BTD, NAPA, SZRD1, ARPC3, HCLS1, DNAH5, COL1A1, ENSA, EIF2B4, YWHAE, YWHAZ, CACYBP, ST13, SNX3, USP5, MMP25, DNM2, RALY, ENPP2, BBOF1, HDGF, SOD2, WDHD1, F12, MYL12A, RAP1GAP2, ITGAL, LAMA4, ORM2, CDH13, ERP29, NAP1L1, PPP2R5A, IL1RAP, CELA2A, ITGA2B, CEP89, PSMB9, DPEP2, EHD3, PSMC2, BRD10, YBX1, ABI3BP, ACP1, CCL14, CST3, SELENBP1, PGD, YARS1, MAP1B, SOD1, VPS13C, RAP1A, ADD3, PRDX3, DERA, PRSS3, APOB, VASN, LGMN, FAM3C, GPLD1, SERPINA3, BCHE, MAPRE1, RPL11, HIBADH, GPR37, MRPL38, NUP210L, HTRA1, IGFBP7, COASY, C8A, SPTBN1, MAT2A, RELN, PFKL, DSG2, RGS10, HMOX1, UGT8, SLC38A10, FHOD1, CD8A, HOOK3, CTSS, UBE2L3, C8G, PGM2, STIP1, G6PD, COPA, MAP1A, DNAJA2, WASF2, ADAMTSL4, LY6G6F, SHOC2, CORO1C, CCDC13, PLAT, C1QA, NCK2, SAMD14, S100A7, KNG1, TDP2, ATP2A3, TCOF1, NPL, SERPINA5, SH3GLB1, MBL2, ETFB, SF1, ROCK2, CYCS, TTN, COL17A1, COL6A3, CD209, ANXA2, DNAAF1, CCT2, NT5E, CDHR5, ASAP2, RPL29, PDE4DIP, PAMR1, UPF3A, VIT, COMP, PRKCB, FUBP3, KRT16, GRIPAP1, FLNC, MDH2, STK4, INHBC, MAN2A2, COLEC10, TIMD4, PRPSAP2, TUBA4A, CARD9, RTN3, MTSS1, ECM1, RANBP1, SRPX, PLEC, BID, TAGLN2, PLIN3, TSC22D4, TLN2, EIF3G, MATN2, DYNC1H1, PF4, ADAM10, CD93, TMED4, CPNE1, HSPA4, EHBP1L1, TREML1, GMIP, DENR, RAB5C, C1orf56, CXCL12, GSTK1, PPP1R10, SERPINA6, UFM1, CCT6A, DCTN2, PGLS, C4BPB, CFB, HSPG2, LYZ, SHBG, PDCD6IP, RPE, C19orf33, CHMP3, ETFBKMT, LSM7, TFRC, MEGF8, ADH4, RPS12, CA1, IGFALS, IPO7, MNDA, PNPLA8, ART4, H6PD, ZG16, PAFAH1B3, LGALS3, RBMX, RPS3A, EIF1, SELL, MBP, LRRC57, HPRT1, PLCB3, GART, GRK3, OGN, CAVIN2, GNB1, GGT1, PROC, PPM1F, NID1, HYAL1, NCKAP1, LARP1, COL2A1, TCP1, CORO1B, MB, FN3K, NCF1, PIN1, UFD1, ANXA1, UGP2, SPTAN1, ZNF518A, CRTAC1, PDLIM5, CMPK1, PSMA1, ABCF1, IDE, GPNMB, FASN, TXNRD1, OAS3, CTSB, LPGAT1, CDH1, CCDC80, TINAGL1, FAM217A, C8B, RPL26, AP1M1, ITGA6, AZGP1, EIF4H, PPP1R12A, RNASE6, SMOC1, ALDOC, PKM, FBLN7, PLP2, DOCK5, LAMP1, SERPINC1, ISLR, DYNLL1, SH3GL1, GOLPH3, MIF, F11, ADH1B, ASPSCR1, ARHGEF7, FGL1, DOK2, PDCD5, CCDC124, VWF, SQOR, LGALS7, CDC42BPB, SERPINF2, EEF1D, HSD17B1, MTMR2, FBN1, GPX4, UBA7, GM2A, VCL, EIF3A, HBA1, APOC3, RPL12, REEP3, ARHGDIA, SEMA4B, FKBP15, MMP3, GP9, PSMA5, XYLT1, NBEAL2, SARNP, FKBP1B, SERPING1, CRP, APOC4, SERPINB9, HADHB, OLA1, PIN4, ADAMDEC1, RCN1, STK10, OLFM1, HSP90B1, CNDP2, GMPPA, PSAP, SPN, PARK7, DAB2

Column: DataSheet1.xlsx-BOX_log2intensity-ID
Genes (38): CD209, KSR1, FGG, TEC, F8, MST1, F13A1, VWF, VTN, C1QB, ANKRD28, F5, MAPK14, CTSH, C1QC, LBP, MAPK1, F12, TFPI, SERPINA5, F13B, CRP, CTSL, MAPK3, DNAJC3, CTSS, C1QA, CFD, DMRT2, F9, F7, ACE, PROC, MASP2, FGB, TGFB1I1, F10, FGA

Column: DataSheet1.xlsx-Circular_heatmap-Gene_Name
Genes (59): CFB, C1S, F9, F13A1, CFD, C1QB, F8, F7, F12, SERPINA5, KLKB1, CFH, KNG1, MASP1, C8B, C5, MASP2, SERPINF2, MBL2, SERPINE1, VWF, CPB2, C4BPB, C4A, F11, C6, TFPI, FGB, SERPINE2, CFHR1, C1R, VTN, C2, F5, CFI, PROC, PLG, A2M, C1QC, C8A, PROS1, C1QA, CFHR4, CFHR5, C3, FGG, C9, SERPIND1, C4BPA, SERPINC1, F10, F2, CLU, SERPINA1, SERPING1, C8G, F13B, C7, FGA

Column: DataSheet1.xlsx-Group_Heatmap-Gene_Name
Genes (18): F7, F13B, PROC, F13A1, F5, F8, SERPINC1, F10, FGB, VWF, F12, F9, SERPIND1, SERPING1, FGA, FGG, TFPI, SERPINA5

Column: DataSheet1.xlsx-angiogenesis_vsHC-Protein
Genes (74): ATP5F1B, NRP1, PTK2, PDCD6, VASH1, CLIC4, ANPEP, PIK3CG, CALD1, FN1, DAB2IP, AIMP1, MAPK14, MYH9, FLNA, HMOX1, BCAS3, APOD, SYK, ANGPTL3, WARS1, SHC1, EGF, ANGPTL6, WASF2, NUCLEOLIN, ERAP1, ECM1, NAA15, MMP2, ITGA2B, COL18A1, BSG, NRP2, IL18, S100A7, ATP5IF1, ITGAV, KRIT1, MMP14, RNF213, MCAM, HTATIP2, CD47, PXDN, VAV3, ITGA5, MFGE8, SERPINE1, TGFBI, PANK2, COL8A1, NDNF, CCDC134, ANG, PRKCA, PDCD10, VPS4B, CSPG4, CCN2, CIB1, MMP19, SRPK2, TNFAIP2, HSPG2, COL4A2, HRG, ANGPT1, LEP, TYMP, JAM3, ANGPTL4, UBP1, PIK3R6

Column: DataSheet1.xlsx-TF_vsHC-Protein
Genes (27): DNAJA4, ZNF729, TES, NFE2, SKIC8, ZNF594, WDHD1, ANK2, CARHSP1, DNAJC17, TGFB1I1, DNAJC3, HOOK3, ZNF518A, ITCH, LRRFIP1, FHL1, ABTB3, LIMK1, POTEI, ANKRD28, CAMTA1, ZNF836, DMRT2, HLF, GNB4, DNAJC9

Column: DataSheet1.xlsx-kinase_vsHC-Protein
Genes (129): PTK2B, PRKCQ, PRKAB1, ILK, GAK, MAP2K6, MAP2K2, GRK2, LYN, TTN, FGFR1, GRK6, PDPK1, PKM, MAP4K5, STK26, PRKACA, BTK, CHUK, PAK4, RPS6KA3, CSNK1G3, MAPKAPK2, CDK5, PRKCB, TEC, CSNK2B, CDC42BPB, PFKP, ULK3, MAP2K4, RPS6KB1, ROCK2, CDK2, WNK1, PRKCA, STK38L, CSNK2A2, PIK3CG, CDK16, MAPKAPK3, CSF1R, NME1, MST1, RPS6KA1, CSNK2A1, MAP4K2, BMP2K, OXSR1, JMJD6, MAP2K7, JAK1, BAZ1B, STK3, SYK, YES1, CSNK1D, TBK1, BLVRA, JAK3, NEK9, CAMK2G, PGK1, SLK, PIK3CB, PIK3R1, DYRK1A, GRK5, CDC42BPA, PRKAA1, MAP2K1, KSR1, TGM2, MAPK14, FYN, MAPK1, SRPK2, MYLK, STK24, IRAK4, DDR1, AKT2, MAP2K3, NME2, CSK, CSNK1A1, JAK2, ROCK1, TP53RK, RIOK3, RIPK1, FES, STK4, EIF2AK2, CAMK2D, CAMK1, PRKG1, MINK1, MAPK3, PKN2, GRK3, SRC, PTK2, PRKACB, GSK3A, BCR, PAK2, STK10, BRAF, LIMK1, TNIK, NEK7, MTOR, TAOK1, CERT1, STK38, TAOK3, HSPA5, PDK3, GSK3B, MARK2, RPS6KA2, STK39, MAP3K5, PRKCD, CSNK1G1, PKN1, MARK3, FER

Column: DataSheet1.xlsx-kinase_vsPLWH-Protein
Genes (55): PAK2, NME1, EIF2AK2, NEK7, STK24, MAP2K4, OXSR1, KSR1, PGK1, TEC, PFKP, MST1, MAPK1, GRK6, ILK, LYN, PAK4, PRKACB, ROCK2, CSK, BLVRA, MAPK14, DDR1, STK26, TAOK3, MYLK, STK10, FGFR1, MAPKAPK2, FAM20C, PTK2, CDC42BPB, SYK, PRKCD, PRKCB, CSF1R, STK4, TTN, PKN1, WNK1, MARK2, PRKACA, TNIK, NME2, HSPA5, RPS6KA3, SRC, ROCK1, TAOK1, GRK3, MINK1, PKM, MAP2K7, MAPKAPK3, MAP4K2
